Gene lists read by software from the paper's tables and supplementary files (Rummagene). Names were converted to human gene symbols, whatever the organism studied; row order is not kept.

Genes (10): AKT1, BCL2, EGFR, ESR1, FOS, HIF1A, MMP9, PTGS2, SRC, TP53
Column: v1.xml-Table_1-Name

Genes (16): AKT1, BCL2, CASP3, CYP1B1, EGFR, FOS, HIF1A, JAK2, MAPK14, NQO1, PTGS2, RELA, SOD2, SRC, TP53, VEGFA
Column: v1.xml-Table_2-Gene

Paper: PMC13680175
